Paper: PMC12785831
Source: Rummagene, which extracts columns of genes from supplementary tables. Genes are given as human symbols even where the study used another organism, and not in the table's order.

Column: cells-15-00091.nxml-Table_1-Marker
Genes (8): ABCB5, ABCG2, BCAM, CD109, CD200, KRT14, KRT15, PAX6
